Paper: PMC3362738
Source: Rummagene, which extracts columns of genes from supplementary tables. Genes are given as human symbols even where the study used another organism, and not in the table's order.

Column: fonc-02-00046.nxml--Receptor
Caption: mechanisms, in organogenesis, vasculogenesis, and tissue repair. Most chemokines are secreted chemotactic cytokines of 8–**1**  Chemokine receptor expression in cancerCXCR1CXCR2CXCR3CXCR4CXCR5CXCR6CXCR7CCR1CCR2CCR3CCR4CCR5CCR6CCR7CCR8CCR9CCR10CX3CR1XCR1
Genes (19): ACKR3 CXCR4 CXCR2 CCR4 CX3CR1 CCR5 CCR8 CCR10 CCR9 CXCR5 XCR1 CXCR6 CCR6 CCR7 CXCR3 CCR2 CXCR1 CCR1 CCR3
